Gene lists read by software from the paper's tables and supplementary files (Rummagene). Names were converted to human gene symbols, whatever the organism studied; row order is not kept.

Genes (34): FGF20, IRX1, BRD9, NEUROG2, SATB1, HNF1A, JAG1, RAX2, NCOR2, KMT2C, PAX3, PHOX2B, LMO4, SUV39H1, STAT5A, VPS72, ZMYND11, LARP1, KCNIP4, HMGB3, LHX3, HEY2, HOXA6, FOXL2, NR0B1, RBBP5, TBX22, TCEA2, IHH, DKK2, GATA3, SPDEF, MYT1L, CLOCK
Column: v1.xml-Table_1-Gene

Genes (41): HOXD8, HEYL, NRTN, IKZF2, RORA, FEZF2, SP4, KLHL28, NKX3-2, HOXB9, FZD7, ZNF652, BMP2, WNT3A, DACH1, MTF1, FZD5, RLIM, BMP4, HNF1A, MSTN, PLTP, ENO1, TRAF4, KLHL9, PRRX1, FGF16, ACVR1B, WNT5A, GLI3, CYLD, WNT3, BUB3, BMP15, HES1, CDK9, CDK5RAP1, BANP, FHL2, SMAD9, BMAL2
Column: v1.xml-Table_1-Gene_1

Genes (36): NUP153, FOXP1, CITED2, DAZAP1, SIAH1, ALX4, AFF3, FGF16, ZBTB26, FOXH1, IVNS1ABP, ZNF71, MYBL1, LHX8, TRIOBP, TOX3, VEGFC, WNT3, BRD1, DEAF1, ID3, LRP5, PHOX2B, BCL11B, PCMT1, CHD1, KLHL3, FEZF2, SPOP, ARTN, HOXA7, RXRG, SUPT4H1, EEF1A1, ALDH3A2, PRRX1
Column: v1.xml-Table_2-Gene

Genes (34): JUN, SHH, MYT1L, LMO4, MDN1, SOX1, CSRP1, ATF7, BMAL2, NEUROD6, MED1, GTF2E2, WNT5B, SOX21, FZD5, POU1F1, BARHL1, ETV4, MLLT6, AFF2, BCL6B, MYOD1, MTF1, ZFP91, NHLH2, NKX2-1, BARX1, RFX3, TRIM50, HSF2BP, NFE2L2, CREB3L2, CYLD, ZFPM2
Column: v1.xml-Table_2-Gene_1

Genes (11): TCF7, SMAD9, SOX8, SFRP2, EDAR, WNT9A, BMP15, GTF2E2, B3GAT1, PXN, GATA3
Column: v1.xml-Table_3-Gene

Genes (11): TAF5, WNT4, CDKN2C, SMAD2, SMAD3, MTA1, FARSA, WDTC1, MACROH2A1, SOX10, ALDH4A1
Column: v1.xml-Table_3-Gene_1

Genes (5): LMO4, FOXS1, MBNL2, GATA3, BMP2
Column: v1.xml-Table_4-Gene

Paper: PMC3086404
